Gene lists read by software from the paper's tables and supplementary files (Rummagene). Names were converted to human gene symbols, whatever the organism studied; row order is not kept.

Genes (10): COPG2 SMARCD1 RAB18 ARL2 YES1 EHD4 SCRIB BAG6 TMED7 AP2S1
Column: v1.xml-Table_1-Proteins

Paper: PMC9992086
